Source: Rummagene, which extracts columns of genes from supplementary tables. Genes are given as human symbols even where the study used another organism, and not in the table's order.

Genes (898): A1CF, ABRA, ABRAXAS1, ABRAXAS2, ACTB, ACTL6A, ACTL6B, ACTN1, ACTN2, ACTN4, ACTR2, ACTR3, ACTR3B, ACTR5, ACTR6, ACTR8, ADNP, AEBP2, AHCTF1, AICDA, AIRE, AKAP1, ALKBH1, ALKBH3, ANP32A, ANP32B, ANP32D, ANP32E, APBB1, APEX1, APOBEC1, APOBEC2, APOBEC3A, APOBEC3B, APOBEC3C, APOBEC3D, APOBEC3F, APOBEC3G, APOBEC3H, ARID1A, ARID1B, ARID2, ARID3A, ARID3B, ARID3C, ARID4A, ARID4B, ARID5A, ARID5B, ARRB1, ASCL1, ASCL2, ASF1A, ASF1B, ASH1L, ASH2L, ASXL1, ASXL2, ASXL3, ATAD2, ATAD2B, ATF2, ATF7IP, ATM, ATN1, ATR, ATRX, ATXN7, ATXN7L3, AURKA, AURKB, AURKC, BABAM1, BABAM2, BACC1, BAG6, BAHD1, BANF1, BANF2, BANP, BAP1, BARD1, BAZ1A, BAZ1B, BAZ2A, BAZ2B, BBX, BCL10, BCOR, BCORL1, BMAL1, BMI1, BOD1, BPTF, BRCA1, BRCA2, BRCC3, BRD1, BRD2, BRD3, BRD4, BRD7, BRD8, BRD9, BRDT, BRMS1, BRMS1L, BRPF1, BRPF3, BRWD1, BRWD3, BTAF1, BUB1, C6orf89, CAMK2A, CAMK2D, CAMK4, CARM1, CASK, CBX1, CBX2, CBX3, CBX4, CBX5, CBX6, CBX7, CBX8, CDC6, CDC73, CDK1, CDK17, CDK2, CDK3, CDK5, CDK7, CDK9, CDY1, CDY2A, CDYL, CDYL2, CECR2, CENPC, CHAF1A, CHAF1B, CHD1, CHD1L, CHD2, CHD3, CHD4, CHD5, CHD6, CHD7, CHD8, CHD9, CHEK1, CHMP1A, CHMP1B, CHRAC1, CHTOP, CHUK, CIC, CIT, CLNS1A, CLOCK, CNOT1, CNOT10, CNOT11, CNOT2, CNOT3, CNOT6, CNOT6L, CNOT7, CNOT8, CNOT9, CRB2, CREBBP, CSNK2A1, CTBP1, CTBP2, CTCF, CTCFL, CTR9, CUL1, CUL2, CUL3, CUL4A, CUL4B, CUL5, CXXC1, DAPK3, DAXX, DBF4, DBF4B, DDB1, DDB2, DDX21, DDX50, DEK, DHX30, DIDO1, DMAP1, DNAJC1, DNAJC2, DND1, DNMT1, DNMT3A, DNMT3B, DNMT3L, DNTT, DNTTIP2, DOT1L, DPF1, DPF2, DPF3, DPPA3, DPY30, DR1, DTX3L, DUSP1, DZIP3, E2F6, EED, EHMT1, EHMT2, EID1, EID2, EID2B, ELP1, ELP2, ELP3, ELP4, ELP5, ELP6, EMSY, ENY2, EP300, EP400, EPC1, EPC2, ERBB4, ERCC6, ERCC6L, ERCC6L2, EXOSC1, EXOSC2, EXOSC3, EXOSC4, EXOSC5, EXOSC6, EXOSC7, EXOSC8, EXOSC9, EYA1, EYA2, EYA3, EYA4, EZH1, EZH2, FBL, FBRS, FBRSL1, FBXL19, FMR1, FOXA1, FOXO1, FOXP1, FOXP2, FOXP3, FOXP4, FTO, FXR1, FXR2, GABRG1, GADD45A, GADD45B, GADD45G, GATAD1, GATAD2A, GATAD2B, GFI1, GFI1B, GLYATL1, GLYR1, GSE1, GTF2I, GTF3C1, GTF3C4, H1-2, H1-3, H1-4, H1-5, HASPIN, HAT1, HBP1, HCFC1, HCFC2, HDAC1, HDAC10, HDAC11, HDAC2, HDAC3, HDAC4, HDAC5, HDAC6, HDAC7, HDAC8, HDAC9, HDGF, HELLS, HIF1AN, HINFP, HIRA, HIRIP3, HJURP, HLCS, HLTF, HMG20A, HMG20B, HMGA1, HMGA2, HMGB1, HMGB2, HMGB3, HMGN1, HMGN2, HMGN3, HMGN4, HMGN5, HNF1A, HNRNPA1, HP1BP3, HR, HSPA1A, HUWE1, IDH1, IDH2, IFIT3, IGFBP7, IKZF1, IKZF3, ING1, ING2, ING3, ING4, ING5, INO80, INO80B, INO80C, INO80D, INO80E, JADE1, JADE2, JADE3, JAK2, JARID2, JDP2, JMJD1C, JMJD4, JMJD6, JMJD7, JMJD8, JPT1, KANSL1, KANSL2, KANSL3, KAT2A, KAT2B, KAT5, KAT6A, KAT6B, KAT7, KAT8, KDM1A, KDM1B, KDM2A, KDM2B, KDM3A, KDM3B, KDM4A, KDM4B, KDM4C, KDM4D, KDM4E, KDM5A, KDM5B, KDM5C, KDM5D, KDM6A, KDM6B, KDM7A, KDM8, KEAP1, KMT2A, KMT2B, KMT2C, KMT2D, KMT2E, KMT5A, KMT5B, KMT5C, L3MBTL1, L3MBTL2, L3MBTL3, L3MBTL4, LAS1L, LBR, LEO1, LMNA, LMNB1, LMNB2, LRRK2, LRWD1, MAP3K7, MAPKAPK3, MASTL, MAX, MAZ, MBD1, MBD2, MBD3, MBD4, MBD5, MBD6, MBIP, MBTD1, MCRS1, MDC1, MDM2, MDM4, MEAF6, MECOM, MECP2, MEN1, MGA, MGMT, MIER1, MIER2, MIER3, MIS18BP1, MLLT1, MLLT10, MLLT3, MLLT6, MOCS1, MORF4L1, MORF4L2, MOV10, MPHOSPH8, MRGBP, MSH6, MSL1, MSL2, MSL3, MST1, MTA1, MTA2, MTA3, MTF2, MYBBP1A, MYO1C, MYSM1, NAA60, NAP1L1, NAP1L2, NAP1L3, NAP1L4, NAP1L5, NASP, NAT10, NBN, NCOA1, NCOA2, NCOA3, NCOA4, NCOA5, NCOA6, NCOA7, NCOR1, NCOR2, NEK6, NEK9, NFRKB, NFYB, NFYC, NIPBL, NOC2L, NPAS2, NPM1, NPM2, NSD1, NSD2, NSD3, NSL1, NUCLEOLIN, OGA, OGT, ORC1, ORC2, PADI1, PADI2, PADI3, PADI4, PAF1, PAGR1, PAK2, PARG, PARP1, PARP2, PARP3, PARP4, PATZ1, PAXIP1, PBK, PBRM1, PCGF1, PCGF2, PCGF3, PCGF5, PCGF6, PCNA, PDP1, PDS5A, PDS5B, PELP1, PES1, PHC1, PHC2, PHC3, PHF1, PHF10, PHF12, PHF13, PHF14, PHF19, PHF2, PHF20, PHF20L1, PHF21A, PHF21B, PHF23, PHF3, PHF5A, PHF6, PHF7, PHF8, PHIP, PIWIL4, PKM, PKN1, POGZ, POLE3, PPARGC1A, PPM1G, PPP2CA, PPP4C, PPP4R2, PPP4R3A, PPP4R3B, PPP4R3C, PRC1, PRDM1, PRDM10, PRDM11, PRDM12, PRDM13, PRDM14, PRDM15, PRDM16, PRDM2, PRDM4, PRDM5, PRDM6, PRDM7, PRDM8, PRDM9, PRKAA1, PRKAA2, PRKAB1, PRKAB2, PRKAG1, PRKAG2, PRKAG3, PRKCA, PRKCB, PRKCD, PRKDC, PRMT1, PRMT2, PRMT3, PRMT5, PRMT6, PRMT7, PRMT8, PRMT9, PRPF31, PRR12, PRR14, PSIP1, PWWP2B, PYGO1, PYGO2, RAC3, RAD51, RAD54B, RAD54L, RAD54L2, RAG1, RAG2, RAI1, RARA, RB1, RBBP4, RBBP5, RBBP7, RBBP8, RBP1, RBX1, RCC1, RCOR1, RCOR2, RCOR3, REST, REV1, RING1, RIOX1, RIOX2, RIT1, RLIM, RMI1, RNF168, RNF17, RNF2, RNF20, RNF40, RNF8, RPS6KA3, RPS6KA4, RPS6KA5, RRP8, RSAD1, RSF1, RTF1, RUVBL1, RUVBL2, RYBP, SAFB, SAP130, SAP18, SAP25, SAP30, SAP30BP, SAP30L, SATB1, SATB2, SCMH1, SCML1, SCML2, SCML4, SENP1, SENP3, SET, SETBP1, SETD1A, SETD1B, SETD2, SETD3, SETD4, SETD5, SETD6, SETD7, SETD9, SETDB1, SETDB2, SETMAR, SF3B1, SF3B3, SFMBT1, SFMBT2, SFPQ, SGF29, SHPRH, SIN3A, SIN3B, SIRT1, SIRT2, SIRT3, SIRT4, SIRT5, SIRT6, SIRT7, SKIC8, SKP1, SLF1, SMARCA1, SMARCA2, SMARCA4, SMARCA5, SMARCAD1, SMARCAL1, SMARCB1, SMARCC1, SMARCC2, SMARCD1, SMARCD2, SMARCD3, SMARCE1, SMC1A, SMCHD1, SMYD1, SMYD2, SMYD3, SMYD4, SMYD5, SNAI2, SND1, SP1, SP100, SP110, SP140, SPEN, SPOP, SRCAP, SRRM2, SRSF1, SRSF3, SS18, SS18L1, SS18L2, SSRP1, STK31, STK4, SUDS3, SUPT16H, SUPT20H, SUPT3H, SUPT4H1, SUPT5H, SUPT6H, SUPT7L, SUV39H1, SUV39H2, SUZ12, SYNCRIP, TADA1, TADA2A, TADA2B, TADA3, TAF1, TAF10, TAF12, TAF1L, TAF2, TAF3, TAF4, TAF5, TAF5L, TAF6, TAF6L, TAF7, TAF8, TAF9, TAF9B, TBL1XR1, TCF4, TDG, TDRD1, TDRD12, TDRD3, TDRD5, TDRD7, TDRD9, TDRKH, TERF1, TERF2, TET1, TET2, TET3, TEX10, TFDP1, TFF1, TFPT, TLE1, TLE2, TLE4, TLK1, TLK2, TNP1, TNP2, TONSL, TOP2A, TOP2B, TOPBP1, TOX, TOX2, TOX3, TOX4, TP53, TP53BP1, TRDMT1, TRIM16, TRIM24, TRIM27, TRIM28, TRIM33, TRRAP, TSPY1, TSPYL1, TSPYL2, TSPYL4, TSPYL5, TSPYL6, TSSK6, TTF2, TTK, TXN2, TYW5, UBE2A, UBE2B, UBE2D1, UBE2D3, UBE2E1, UBE2H, UBE2N, UBE2T, UBN1, UBR2, UBR5, UBR7, UBTF, UCHL5, UHRF1, UHRF2, UIMC1, UNK, USP11, USP12, USP15, USP16, USP17L2, USP21, USP22, USP3, USP36, USP44, USP46, USP49, USP7, UTY, VDR, VEZF1, VPS72, VRK1, WAC, WDR5, WDR77, WDR82, WDTC1, WSB2, XRCC1, YAF2, YEATS2, YEATS4, YWHAB, YWHAE, YWHAZ, YY1, ZBTB16, ZBTB24, ZBTB33, ZBTB38, ZBTB4, ZBTB7C, ZCWPW1, ZCWPW2, ZFAT, ZFP57, ZGPAT, ZHX1, ZHX2, ZHX3, ZMYM1, ZMYM2, ZMYM3, ZMYM4, ZMYM5, ZMYM6, ZMYND11, ZMYND8, ZNF217, ZNF516, ZNF532, ZNF541, ZNF592, ZNF687, ZNF711, ZNHIT1, ZRANB3, ZZZ3
Column: 10238_2025_1953_MOESM1_ESM.csv--CRGs

Paper: PMC12628411
